Source: Rummagene, which extracts columns of genes from supplementary tables. Genes are given as human symbols even where the study used another organism, and not in the table's order.

Genes (28): IL32 RHAG TCAIM AP1M2 DKK1 PNO1 RPSA ALPP TFPI2 C4BPB KIF20A ADM OLFML1 ANXA8 ECPAS CAV1 CTSV ANTXR1 EFEMP1 INAVA CCN1 ANXA8L1 TENT5B SRP19 HUWE1 RPS26 F3 ZDHHC11
Column: medscimonit-25-7351.nxml--Gene_name
Caption: downregulated and 141 genes upregulated after celecoxib treatment as the heatmap showed (Figure 2A). **Table 1**  The top 30 down-regulated genes list after celecoxib treatmentPNO1RHAGTFPI2IL32ALPPAP1M2ZNFX1-AS1ANXA8L1ANXA8L2ANXA8EFEMP1ZDHHC11SRP19CYR61OLFML1DKK1ADMCTSL2F3C4BPBC1orf106KIAA0368ANTXR1HUWE1C3orf23FAM46BKIF20ARPS26CAV1RPSA

Paper: PMC6784684
